Paper: PMC12379188
Source: Rummagene, which extracts columns of genes from supplementary tables. Genes are given as human symbols even where the study used another organism, and not in the table's order.

Column: PIN-75-387.nxml-Table_1-Targets
Genes (8): CD36, SLC1A5, SLC2A1, PHGDH, GLS, ENO2, MAT2A, FASN
